Paper: PMC11393947
Source: Rummagene, which extracts columns of genes from supplementary tables. Genes are given as human symbols even where the study used another organism, and not in the table's order.

Column: cancers-16-03066.nxml-Table_3-Unnamed_0
Genes (21): MSH2 CDH1 RAD51C BRCA1 BLM MUTYH RAD50 ATM TP53 CHEK2 MLH1 PMS2 STK11 MSH6 PTEN PALB2 BRIP1 BARD1 BRCA2 RAD51D NBN
